Paper: PMC12193204
Source: Rummagene, which extracts columns of genes from supplementary tables. Genes are given as human symbols even where the study used another organism, and not in the table's order.

Column: ijms-26-05672.nxml-Table_3-Energy_Kcal_mol
Genes (9): ALDH1A3 CDK1 CDK2 CDK4 MLKL MMP2 MMP9 TNFRSF1A TP53
